Source: Rummagene, which extracts columns of genes from supplementary tables. Genes are given as human symbols even where the study used another organism, and not in the table's order.

Genes (5): CD33, CD83, CLEC12A, IL3RA, KIT
Column: v1.xml-Table_1-Target

Paper: PMC13581880
